Paper: PMC11443744 (part 2 of 3)
Source: Rummagene, which extracts columns of genes from supplementary tables. Genes are given as human symbols even where the study used another organism, and not in the table's order.

Column: 13229_2024_625_MOESM2_ESM.xlsx-ST5-Unnamed_2
Genes (1934): ARMS2, FGD6, SP6, ZPBP2, WDR89, TUBA3D, PCDHA13, CYP21A2, GARIN1A, KLHDC9, FKBP8, GPR55, PRSS12, NCS1, CDH3, EGR3, ECT2L, GSTM3, NSUN3, SLC18A2, NPIPA8, COL15A1, OSBPL11, ARB2A, PELI2, GSTA5, BBS7, TEC, KLK15, TFPI, CACNB3, EGR1, RNF7, MBD3L5, CENPL, C12orf71, PIK3AP1, GTPBP10, VWA3B, GABRB3, ZP4, MAP10, CYP2F1, MT1H, GOLGA6D, CD44, POU2AF2, CAVIN2, POLR2J3, DEFA1B, SLC36A2, AMPH, CENPK, PRELID1, FRMD6, DNM3, CMTM3, ITPR2, ITSN2, UGT1A9, BHLHA15, CAPN10, TEX14, TEX13A, IFITM1, B3GALNT1, CAPG, POU3F3, KLF17, WDR77, S100A10, GLRB, CLPTM1L, EPHA8, UGT1A10, PURA, MCHR1, LCN8, DSCAML1, CCDC9B, NFATC2, ME1, LUZP4, CDKN2C, SAP30BP, TIMMDC1, S100A7A, TNNC1, ZIC1, H2AP, EDARADD, RAB39A, HHLA1, ARHGAP27, P2RX6, PTPN20, ULBP2, SLC35E1, TXLNB, CDK5RAP3, CXCL12, PRR7, NUB1, FOCAD, METTL2B, ECHDC1, REC114, BABAM2, TBKBP1, BRD10, PRPF6, ADIPOR2, CD86, LRCH3, CRYL1, PPP1R35, KRTAP2-2, PLEKHB2, TEX15, ESRRB, ARFRP1, GABRR3, GRM1, PGAM2, TSACC, THAP8, SLC35G5, CYP2A13, DLGAP2, NTAN1, ENPP2, BRI3, THRB, PPFIA2, NOMO1, HNRNPR, FABP5, SMIM5, P2RX1, CD53, TNFRSF6B, FTSJ3, SPATA31C1, PLXND1, TYW5, ZNF747, BPIFB6, PLA2G12A, GALR1, RMDN2, CLDND1, JARID2, SMOC2, ID2, PPARGC1B, HFM1, CMKLR1, SPR, STAR, CLDN9, PCDHB10, CST8, SPTBN4, DRP2, PGM5, HAO1, PRSS8, IL20RB, FXYD5, PLPP2, GPM6A, ADD2, GRPEL2, PLA2G12B, ALDH1A1, SSTR3, FUT2, KDM1A, ANGPT2, ACMSD, KCNH4, PSMB10, TNK2, ZNF618, CDH2, KRABD2, ARTN, APTX, DNAJC1, H3C15, GNE, ART5, BOLA2B, FIGNL1, FAM135A, PHF5A, EML2, CLIC6, GLI1, NSMCE3, MEGF9, SMAD9, ANKRD30BL, ASNS, ALPG, PCDHB6, RHOBTB2, EXOC3L1, IL6R, CRISP3, HPGD, ISX, SIX6, ABI2, ZFP1, DNAJB8, ERBB4, CST3, NIPAL2, LCOR, PIGP, MAP1S, MKRN3, SHISA8, MEIS2, FCRL1, VSTM2A, EPC1, CCDC24, HPS4, CDKL2, MYF6, SENP7, TRDN, HDC, PCNX2, GLRX5, CAV1, GRHPR, CRLF1, NME5, HCN4, SACK1G, SOBP, LSM5, GCH1, CBX4, CLPSL1, TNFSF11, RNF152, CYB561D1, ABHD1, OR4F21, LHPP, CRYBB1, PNPLA1, ADAMTS20, PTGER2, SYK, PHC1, RNF225, KLHDC7B, FAM120A, PCSK2, ITGA9, AGBL4, DOK5, CPSF2, HECW2, CCSAP, ZNF366, PRDM9, PAX3, RNF223, ZNF646, TRPC5, RYR2, ISCA2, LYPLAL1, P2RX5, SCAMP4, PPP1R1A, ADAM28, PTH2R, GRAMD4, ZNF821, C8orf82, PTPN18, ZNF780A, B3GAT2, PTGFR, SRRM3, EFNA5, RFX4, CLASP1, CD70, ALOX12, ELOVL2, TMEM95, BGN, PDE6G, ZNF550, HLA-F, CTSO, NEU4, RBM15, RIPPLY1, HRH2, POU5F1B, ENTPD3, SNX33, DNAL4, MYBPC2, ZSCAN4, EIF4EBP1, PAX7, ZNF705G, KCNAB1, SAR1B, MAP9, TTLL12, TMEM174, CTNNA2, S1PR1, CHMP6, YBX2, EXOC5, FHOD1, UGP2, PHC2, TARS1, ANKS3, VPS39, KLKB1, CBX7, FAM13C, SNAI3, TSGA10IP, MFNG, LY6G5B, KAT2B, MTMR8, HOOK3, CNTNAP1, ZNF843, ANKRD35, IRF4, EFCAB7, OPRL1, CD72, FAM186B, CXCR4, PHLPP1, GRIPAP1, CCN1, NACC1, SH3BGRL2, LRRC20, PANK3, INHBA, AP4B1, PTN, NUGGC, EPHX2, H2BC21, CLMP, MAP1A, KYAT3, KLHL20, PITX2, CPT1A, NAGPA, WDR76, PLAAT4, NIPA1, HTR3A, DNAH9, COL9A1, ZBTB47, ADAMTSL2, MYH7, DPYD, KCNF1, FABP7, ZNF696, XPOT, CRYGD, GABRP, KLF16, ZNF316, ARL6IP4, MMP17, RGS3, TMEM204, ZNF92, MATN4, KCTD9, SPATC1, DUS4L, TH, TOR1AIP2, BRWD3, STX18, SLC22A9, FAM3C, IDUA, RBP5, FKBP11, KRCC1, DCX, THOC6, SPP1, ASB2, FAM177B, EPHA1, ARV1, GPR135, FAM114A2, LPL, GPSM1, FBXL6, EFNB3, LRRC8C, PLA2R1, GRIN2D, SLC67A2, ATAD2B, ASCL1, ARL15, CCL27, LY75, COL19A1, CFAP68, RPP25L, LRRTM1, C16orf54, PLEKHO1, PHF24, LOXL1, CAPN14, POLR3C, LRSAM1, GDAP1, TNFRSF13B, NOC2L, NOS1, ARNT2, ITPRIPL2, SPIB, KCNN2, ABAT, FBXO46, KCNH1, ETDC, ZNF346, CLDN6, MAML3, CCN3, FAM204A, PCK2, FMOD, CSNK2A2IP, YJU2B, BZW2, TRPV5, SOX1, NDUFC2-KCTD14, OVOL2, GGN, IGF2, ZDHHC1, LSAMP, ADCY6, WNT10B, BCDIN3D, LYG2, TMC3, PCDHB5, LVRN, KIRREL1, TSPY2, ATRIP, SLC2A3, MDH1B, F12, DDA1, TRPC7, PRRT4, GRTP1, ALG11, C4orf54, ABCA8, TUT7, KIAA0930, GJA9, IL17D, ZC3HAV1, C19orf18, LMTK1, HEATR3, GALNT18, GARNL3, TRMT2B, TRIM46, LRIG3, KRABD3, BPIFA1, WNT9A, TPRG1, MLC1, IFI6, SLCO3A1, GRB7, C12orf76, CEP44, FNBP1L, EXOG, CA7, CDCA7, KCNK5, LRRN4, MLLT3, CA8, CEP250, TPBG, GPR148, ZBTB43, PPP2R2C, SFRP5, RILP, COL4A5, AK4, MYC, SLC16A6, GCNT2, UNC5C, TPGS1, PLAC1, TMPRSS7, LY6G5C, TRAT1, BMP5, C22orf31, CKLF, DMRTA1, SPMIP5, NEK9, CD8A, SLC38A5, LGALS9C, OLA1, PTAFR, FAM228B, CNOT1, EFNB1, GFI1B, KIAA1210, FAM110D, NKX6-3, MUC3A, NOL11, ADCYAP1, TSTD1, GABRA5, GPR173, IMPG2, USH2A, NR2F2, PCDH1, GIMAP1-GIMAP5, GPR176, GGA1, LIN9, TESPA1, MAP1LC3C, TRIM5, CA3, OR2A7, DIRAS3, SLC32A1, GPR83, HDAC4, RELB, B3GNT5, POMGNT2, IMMP1L, ATPAF2, SLC25A13, ADAMTS5, PCDHB11, FAM111B, UBA2, MYL3, FAM89B, FNDC1, IKZF1, TTPA, PRPS1L1, MOG, WNT2B, CD82, FBN1, CHST2, USP35, VPS13C, SEMA3A, L3MBTL3, GATAD1, IDO2, PDLIM1, PAQR3, IGFL2, GP1BB, TM4SF20, PUSL1, DRD4, MCMDC2, HACE1, TLCD2, LTC4S, MAF, SLX4IP, MPEG1, CHGA, BMP2, SIGMAR1, SMIM1, TBX4, AKR1C2, FOXL2, CRIP2, ANKRD18B, SLC22A3, STAC2, TUBA1A, CCN2, RSPO2, TTC3, DHRS7C, LCK, NDOR1, C12orf75, RFTN1, CSDC2, SEMA3B, FLT1, L1TD1, ZNF597, NCBP2, DNAI7, SYTL2, SRPX2, XPNPEP2, PI4K2A, RFPL3, PTPRN2, RUFY4, FLRT2, AGMO, BDNF, DAGLA, ZC3H12C, KLF12, TRPC4, SLC1A5, CNTN2, ZDHHC11, VAMP8, CABP4, TECTA, SCNN1A, PDE1B, TNFSF15, C21orf140, EXOSC4, ETDB, SMIM17, KICS2, CABP7, ZNF507, PDE12, ARX, DMBT1, KRTAP7-1, CLEC9A, ICAM3, F2RL1, MYADM, GLMN, LRATD2, SRCAP, NANOG, NXT1, HLA-DOA, PAPPA, ATP1A2, STC2, LRRC70, ITPRIPL1, MUC15, ATP2A3, CR1L, PTGR2, SNX15, PAPSS2, SNX14, BCHE, OVOL1, IGSF23, ATAD3C, SPINT1, PCDH7, WBP1L, EPAS1, DOCK2, SSH2, HOXA1, PTPN21, NFATC4, TM9SF1, ADM2, SIT1, RASSF2, ANKRD54, OR6C3, OR1F1, CNR1, TJP2, HPN, SERPINE3, DHX37, SOX5, IRF6, COL2A1, TFPI2, DNALI1, PLEKHM3, GRIN1, TRIM7, HPS6, TRABD2B, KRT18, BPIFC, ZBTB33, SLC36A4, DUSP4, GEMIN5, FOXL3, GUCY1A1, CTXN2, EPB41L3, STX8, CLDN7, TNFRSF8, DYNLT2B, FETUB, CDYL, FAM237A, CASD1, CRABP2, PRAP1, TMEM102, SFT2D1, COL11A1, CCDC7, SAMTOR, ADCY2, ADGRA3, ZNF778, FGF9, OTOA, GSPT2, C3orf80, BEST3, MAD2L1BP, POSTN, TBC1D3E, TNIP1, ZNF506, BCL9L, ACER1, BMPR1B, MAMLD1, WDR72, ACP5, PLS1, EID2, RPS6KA5, ISLR, CT83, KDR, APOL2, DNAH6, UBXN7, TNFRSF19, ZFP69, KLHL13, FOXO6, NR5A2, MARCHF8, LSM10, GPRC5C, ALK, XPA, LGI3, LIN54, KLK4, PNISR, MTREX, FADS6, PDE5A, FAM170B, ETFBKMT, TPD52L3, DACT2, TBC1D31, GRM3, LMO1, RASA4B, ECHDC3, APLP1, PAK3, CTNND2, BRICD5, ELAC1, ZNF248, NRGN, ZEB1, ROPN1B, BSND, HCLS1, PIGM, SLC30A3, CDK19, GJD2, RRAD, MAPK10, CDC37, KLHDC10, NTRK2, DCC, EN1, XKR9, ODC1, RCN3, CYP2U1, NRIP1, C1orf216, KATNIP, SPACA1, ABITRAM, CCDC138, FAHD2B, CD300LF, PMEPA1, SOCS2, SLC25A35, TAL2, C5, ZNF676, TACSTD2, DDX21, MS4A7, FDCSP, CCDC69, FAM174C, GCKR, ANKRD28, GRK5, ERI2, LY6H, TERF1, PYDC1, NUAK2, TSPY3, ACSBG2, LRRC8A, ATP8B1, ULK2, VKORC1L1, EFNB2, CACNG4, NUF2, SLIT1, CELSR2, ASTN1, CCP110, ITPK1, LOC112267968, SAMD10, KRTAP9-7, RNF182, NCAN, ATG4D, PCDHGA8, TUBAL3, RNF144B, SLC25A46, LCP1, NOVA2, ST8SIA1, ARIH1, HS1BP3, LARP1, ELL3, AKAIN1, MT1E, PHLDA2, UBQLN4, MATK, TMEM143, FCSK, CCDC127, CHST9, PCDHGA2, KCTD16, PALB2, POTEB3, CNTN3, GRPR, RBMXL2, MAPKAPK2, PCDHGB7, OPN1SW, FAM241B, RIMS4, DLX3, TSLIG3A, CNBD2, NME8, CCDC192, PTPN6, IGFBP5, LTN1, ERMARD, ZNF433, MT1G, MAP6, RASGRF2, CC2D2B, PMF1, GJB4, RPS27L, LYLDT1, SEMG1, FBXO5, CYP2B6, CDH11, PLD4, KHDC3L, SOX9, ATP23, RFT1, WNT1, PSMB8, GAD2, IFIT1, COL4A3, ALDH3B2, ABCG4, GALR2, SLITRK2, KLF9, CRTAC1, FGF17, SOX14, IQANK1, OR1Q1, MSC, LILRB1, OLFM4, DMRTB1, PPP2R2B, CHCHD10, LEFTY1, SIDT1, OTUD7B, FRG2C, ARHGAP11A-SCG5, PATE2, DLL4, TTYH3, ALB, SCNN1B, TMEM212, TNNI1, POU5F1, SHC4, SLC16A14, ZNF584, ANXA8, ACTA2, GABRR2, PRKRIP1, IKBIP, RAD50, ZNF431, UNC5B, EPHX1, FNDC3A, PRPH2, CAMK2B, FGFR4, MAGEL2, ITGB4, RETREG3, ATP6V1G1, CHRD, VSNL1, ITGB8, CDH6, EEPD1, C1D, ANKRD53, TNPO3, ATP9B, HSPA2, CYTL1, PCDHAC1, C20orf204, BOLA3, MPPED2, KCNH5, ZNF716, OR13H1, LRP2, THBS3, SLC38A7, CLDND2, UBXN2B, PAH, CRYBG3, IL22, DYSF, TFAP2B, SLC10A5, GCGR, MTG1, TSGA10, PDGFA, BCAP31, STOM, SCGB1D4, WDR55, CYP26B1, INO80C, ARHGEF10, ST6GALNAC5, SLC35D4, PRRG2, USP15, NOL8, SKA1, SLX1B, LYPD5, ID4, CD2AP, KRTCAP2, ARMC3, FOXA3, STON1-GTF2A1L, NPR1, ZNF541, ETV4, NNAT, EPHA10, ZNF860, HTR7, ABTB2, FBXW9, CDK12, RGCC, MCCC2, IRF2BP1, SOCS1, PROKR1, ZNF623, URAD, TCEA3, UMODL1, ERLIN2, SLC7A2, CILP, PAPLN, FOXH1, MAS1, CEP76, PARP6, CORO2A, KDM7A, CYP2C8, PHOSPHO1, AKR1C1, C6orf141, IRGM, GRIA1, TRIM35, S100A2, MYO16, C2orf68, MUCL1, CLDN10, IL15, TNNC2, JSRP1, B4GALNT1, AGPAT1, PAK4, SYN2, DCDC2C, MYOM2, TDRD1, NMI, TP53TG3D, GRIFIN, ATP5MJ, TUBA4A, CFD, TNRC6C, HSPBP1, BTG2, FGF16, KCNJ13, STAT4, GUCA1C, SPAG1, CRISPLD2, MMP9, GRIK3, GBP1, CLCA2, NMBR, TAF6L, FAM163A, DACH1, ANKH, PKLR, SCNN1G, DIRAS2, CLSTN3, NLGN4X, ZNF528, UBE2D4, ABCA7, OR4M1, FOXF1, ANKRD34C, EID1, UHMK1, ZNF442, CCDC144A, PTPRO, ARHGEF5, PCDH9, SLC30A4, EYA4, PDE1A, CBR1, PMAIP1, KCTD19, ANKK1, DNAJC5B, BPIFB1, PPP4R3C, ZNF19, TRIM36, NNMT, FBXL16, PIWIL3, NCAM2, MS4A14, CLHC1, HTR6, CRIPTO, HLA-DQB1, DNAJB13, NMU, ITPR3, NTS, DOCK5, NHSL2, DUSP8, NDFIP1, SMTNL1, C2orf76, EPHA4, ARL4A, LRRC4B, KIN, PDE4B, SNAI2, CHIC2, LMX1A, CUBN, NCAM1, TMCC1, SLC6A1, HDHD2, SH2D1B, CCDC120, NEURL4, GABPB2, PRAMEF14, DMKN, INS-IGF2, IL22RA2, ABCB10, SLC7A5, HAS3, ANKRD30B, GLRA2, CCDC17, EVX2, COL28A1, FBXO10, SCAI, NAALADL1, DDX24, KMT5A, DHRS3, ERBB3, INHBB, HSBP1L1, RDH8, MISO1, RNASEH2C, MT1X, TNFRSF4, VASN, NLRP14, EPHB1, GRHL3, MIGA1, IGDCC3, TMEM183A, CAMK2A, DOK1, CXorf66, RTCB, BCAN, TTI1, VIT, STRA8, LGR4, ST8SIA4, BAZ2B, SATL1, WDR43, PVALEF, ST8SIA2, ESYT2, SLC8A1, MAL, TMOD4, PREX2, ZYG11A, THEMIS2, TMEM91, GALNT3, F11, COG1, KCNS1, RNF169, TBC1D32, TBX5, PPP4R2, FOSL1, ENO3, PRSS41, SNTB1, MT1F, BATF, GUCY2C, PCDH20, C10orf62, HGD, SLC35G3, TG, DYNLRB1, LAMB2, MED9, TIGD6, KATNBL1, SMARCAL1, NIPBL, AQP3, PARP9, SLC26A8, FOXS1, TNC, KCNC3, SCN5A, OPA3, TRIM66, DNAJC6, CDH1, MSX1, ATPSCKMT, LILRA1, MPND, NHLRC4, FZD1, TMED6, ZFR, MAS1L, RAB31, DBH, ZNF214, FOSB, GJD4, COL9A2, TMED8, ZNF682, TM2D3, CX3CL1, PTX3, HCN2, RTP1, SKIC3, IFT70A, KCNMB3, F10, LTBP3, KBTBD12, SLC1A4, A2ML1, DESI1, SCRN2, CFAP65, FXYD4, PCDHGB5, C5orf63, ALDH3B1, USP17L27, GRIA4, B4GAT1, DMD, CDK5R2, LIF, RTN1, OR4C13, ADO, SLC22A14, KCNT1, WDR53, CATSPERQ, RIPPLY3, CDC50B, ASIC2, CTU1, SOX15, NECAB2, CD9, GOLGA8S, ZNF491, CNTN6, VGLL3, APOA1, SCG5, P2RY1, PLAGL1, PGLS, COL4A6, KLHL34, SAV1, TEPSIN, NRBP1, ZNF865, KCNIP3, PRKCD, GPR35, ZSWIM6, TBC1D10B, C5orf34, NGRN, BRINP1, UQCC3, CDPF1, HIVEP3, TMEM81, CFAP299, MAPK8IP1, POLD4, CELA2A, IDO1, C1orf94, ASIC1, TXN2, DENND2B, PAQR7, CAMK1, NKD2, CRHBP, ABCD2, ZDHHC13, ITGA8, DCPS, SHANK3, CBR3, DKKL1, LOXL3, FATE1, GABRR1, KCNS3, PLVAP, CKAP2, FANCI, KCNB1, BLTP1, MAGEA2B, COQ2, UTF1, LEFTY2, IL15RA, HAPLN2, NIN, SLC22A25, ZFP64, FIP1L1, KLC3, CLDN4, HOMEZ, LIMCH1, NUAK1, EVA1C, GHR, VSIG10L, WNT7A, PCDHGB4, ADAMTS13, PON2, AFF3, TBPL1, ZNF562, ZNF862, PYGL, ANKRD11, ERGIC2, C10orf90, CBY1, TERT, TMEM201, PITRM1, OR9K2, DHRS11, COMT, SLC25A22, OR4F29, TRPC3, SPRYD4, FAM124B, FOXI3, EN2, MYEOV, VIPR1, DHDH, SPSB4, ZNF474, PPP1R3C, PRAMEF12, CCPG1, POU6F2, CLOCK, JUN, SQOR, CRYBA4, SNCB, EPCAM, ERGIC1, NPHP4, SYNPO2, RPAP2, GSC2, NISCH, FOXN3, SCNN1D, CKMT1B, PRKN, LYVE1, LYNX1-SLURP2, MSX2, TMEM54, RIN1, ENTPD2, FBXL8, SLC16A11, FRZB, SLC25A52, CRH, MRPL55, STARD13, UCN, SACK1A, PHOX2B, ZNF483, NXF1, C1orf74, ACE, HELB, SPDYA, KLHL42, PLXNA2, KRT222, GOLGA7B, PCDHB13, ZBED11, ENPP1, CFAP77, SMARCD3, ATP13A5, ALKBH7, RARRES1, P3H4, CLEC7A, TBC1D3F, PFKP, CISD2, MGST1, KLK1, DYRK1B, LIN7B, EEFSEC, SLC24A4, GAS6, SMYD1, GAD1, KCNN4, UNC79, NT5C1B, NAA50, CXCR6, STIMATE, SAMD15, DPEP2NB, FUT1, PDZK1, CDRT15L2, CCDC42, DDN, RIPK4, DIO3, GIPC2, RFFL, TKT, CEP126, GLYATL1, PIP4K2C, RUNX1T1, AIF1, NKIRAS2, LIM2, TTC23L, SMIM9, DTNA, CFAP90, PCDHB4, MEIS1, THAP10, CRYBG1, CABP2, TRH, KCNH3, GSTA1, LFNG, HLA-G, WNT7B, WDTC1, SLC22A2, GAS1, MAB21L1, CYB5A, ANKRD44, TOPAZ1, FOXD1, SYT16, CEP41, MOK, WASHC2A, CPM, CLEC4M, LLGL2, DOC2B, ZSCAN23, AASS, ANAPC4, APBA1, SULT1A1, COL7A1, CRYZL1, TNFRSF11B, BSCL2, ZMYND8, HMX2, TREM2, ICAM1, TENT5C, GABRG1, THY1, NXPE1, CPE, VPS18, ALDH1A3, MYPOP, SLC18A3, AQP4, APCDD1, ZNF440, CEBPB, MBNL2, LY6G6C, SOAT1, EPHA7, EFCAB12, TEAD4, GOLGA8M, ACKR5, LRRC73, TLE2, LRRC74A, HAND1, IL1A, BLOC1S5, OTOP3, GRM8, RNPEPL1, MCOLN3, TNFRSF14, NAT16, ZNF587, PANX3, SLC6A6, COA5, MVB12B, RFLNA, CTU2, SIN3B, PAPOLA, FBP1, TNFSF12, MROH9, SEBOX, DCT, POU3F2, RHOB, HS3ST3A1, FCHO1, CAVIN4, CLSPN, GRK1, CALB1, LDLRAD3, LIME1, HDGFL1, KCNJ18, GRID2, TIMM23B, WRNIP1, GDPD3, KRT7, ICA1, SYCE1L, ZNF518A, MBP, MAL2, ATP12A, MSI1, CORO1B, GPR153, PPP1R9B, TCAF2, UMAD1, ST3GAL3, MLEC, ADAMTS17, AVIL, WFDC11, NR2F1, VDR, NR2E1, WBP4, ATG5, ARHGAP33, PRAMEF11, FAM20B, VEGFC, FRA10AC1, LYRM4, CXCL1, OSR1, RAB38, ARRB1, LCN10, OR1D4, GLI3, NEUROD6, MSRB2, KCNA3, TMEM26, TMPRSS2, SLC15A1, SLC5A5, C5orf47, NMNAT2, DMPK, NTF3, ST14, LOC102724652, VWA2, DDC, RASAL1, OR52K1, IFI27L2, RAC2, OAT, CRLS1, PIGN, MAPRE2, FOLR1, SGK1, ALKBH6, SSTR1, HTRA3, GALNT16, TFDP3, GOLGA6L10, ZNF547, AGAP1, TGM7, GNAZ, DMTN, SLFN5, TMEM150A, DUSP29, WNT8B, CNTFR, ZNF501, GSTCD, EEIG2, RAB3GAP1, GALNT5, TFR2, UBE4A, TNFRSF9, HYAL4, INTS6L, CARD9, ACOT2, ADCY8, KIAA1328, CERT1, TMEM74, SFN, PDCD7, SPINK4, BTLA, C10orf105, RUVBL2, ERO1B, CDH10, RAMP2, CACNA1E, MMP25, SPATA31E1, CLPB, CXorf51A, GLUD2, SCN9A, VIM, LMNTD1, FXYD7, NUP155, CXXC1, PTGS1, GCNT3, SLIT3, ZFYVE19, RASGRP2, RNF144A, PCDHB9, PLD5, RHBDF1, CFAP210, SYPL2, GDF10, RAB3IP, UTS2B, BMI1, FLVCR2, BBLN, S100A16, IQCF1, ZBP1, HMGN5, SENP1, SLC35A4, SIAE, RGL4, PCGF6, OR52E6, RBMY1B, DNMT3B, DCHS1, MEOX1, CBS, OR6V1, MUC20, ATOH7, LAMC2, VWA5B1, LDAF1, PWP2, SNX32, SGO1, BRF2, ESRP1, AMH, CCDC116, LXN, NDP, FZD2, SLC25A27, MAP2, MFSD11, DNAH5, GREM2, PHETA1, GSDMC, HGFAC, CAV2, RFX3, RAB40A, FBXO3, GDF5, RARRES2, OR1L4, USP17L10, CDH7, SPHK1, PIWIL4, GBA3, MCHR2, TBX22, ASB3, MAMDC2, NTNG2, CNGA4, TELO2, TMEM229A, C12orf56, PIGV, SNCA, LPCAT1, NODAL, CCDC89, TYMP, LPA, ZNF554, SLC36A1, NOP10, FOXB1, SPATA17, ZNF334, SLC35G2, TKTL1, NXPH4, NUCB2, ZG16B, LAD1, ZFP41, RTL9, MCEMP1, UGT8, MME, TNFAIP3, SLC43A1, KCNK1, GRM4, PTPRB, ARHGAP6, ZDHHC20, RETN, CIMIP1, ZBTB16, CHAT, TIMP4, GRIA3, ZCCHC9, FAM199X, BTBD16, EXOSC7, RARB, FYCO1, ITGB5, BEX5, ST6GALNAC3, ANTXR2, CCDC39, ENPEP, NCAPG, USP17L2, MAGEB2, GGPS1, CLGN, TDRD5, ATP6V1D, UBXN2A, DUSP5, RBM44, PCDH19, ACBD4, ADGRA1, ITPRID2, PSKH2, GRXCR1, PTPRE, FZD5, CSNK1G1, PRDM15, KCTD4, ZNF556, CA4, LAMTOR4, VOPP1, ZNF410, DNTTIP2, CHRFAM7A, MDGA2, XPO6, ZNF765, TLCD3A, MAK, FERRY3, OR5I1, PEX39
